Source: Rummagene, which extracts columns of genes from supplementary tables. Genes are given as human symbols even where the study used another organism, and not in the table's order.

Genes (148): NONO, BTF3, RHEB, UBE2S, PC, CDKN2A, GDI1, ZYX, JUNB, RCC2, ADK, UBQLN1, DYNC1I2, ABCF1, ANXA7, RPL18A, GNG12, BZW2, EIF6, GPI, YBX1, SLK, SCAMP3, MAPK1, MRPL15, NUMA1, NOMO3, PFDN6, PSIP1, NUP50, TPT1, NACA, RPS27, SART3, SRP9, HNRNPDL, UBAP2, HINT2, COA6, WARS1, ALYREF, DBI, PPP4C, STOM, SKP1, H3-7, PPP1R13L, PGRMC2, CKAP5, NPM3, HAT1, SLC2A1, YTHDF3, TOR1AIP1, DCTN1, H1-4, EMC1, TOMM40, SMU1, PSMC4, WDR36, RPS21, CALD1, PDLIM5, PSMD8, SGTA, CAV1, ZC3H15, CIRBP, SFXN1, LUC7L2, UFD1, GLO1, UBE2C, RPL21, MKI67, DYNLL1, TLN1, RANGAP1, PSMG1, ARHGAP1, TOP2A, DFFA, SSR4, PPP1R12A, SPAG7, SORD, GDA, FAM107B, PSME2, CLPP, DNAJB4, PARVA, CDV3, GEMIN5, RPL32, RPL36, TMSB10, LRRFIP1, CDC5L, MTPN, UBA2, BLVRA, RNF40, TRIP6, SRSF3, RPL10, TAX1BP3, NUP205, MAPK1IP1L, KPNA2, EIF4G1, RPAP3, KIF11, LPP, GFPT1, MORF4L2, UBE2L3, TPM2, CHMP4B, VAPB, GALNT2, EEF1A1, EEF1B2, CLIP1, USP39, ZNRD2, SBDS, UQCRC2, RPLP1, EWSR1, EPPK1, IPO5, H1-10, ECPAS, ALDH1B1, XPOT, NHERF1, CFL2, MARCKS, MCAM, SSBP1, SON, SNX6, COX4I1, COPS7A, PSMB3, TPX2
Column: MSB-18-e10798-s006.xlsx-Sig_Enr_Prot_NBvsTB-Unnamed_6
Caption: a large number of known cell cycle regulators, some of which are highlighted (Dataset **EV3**)  Dataset EV3  Click here for additional data file

Genes (125): RPL38, RPS3A, SH3BGRL3, PABPC4, SNRPD3, ANP32B, UBE2V1, RPL19, HSPD1, VAMP3, RPS7, CUTA, KHDRBS1, SARNP, ATP5PD, SLC25A5, ANXA2, BASP1, VMA21, PAICS, SAR1A, SLC3A2, TUBB6, PCBP2, HMGA1, STX10, RPS14, CYCS, ARPC5L, PEBP1, PPP2CA, PRPF40A, TPD52L2, CAPZA1, RPL9, PSMA5, RPS10, NELFCD, PPIA, PTMS, GNB1, RPL15, RPS15A, S100A10, RPL27A, PSMD7, NAP1L4, KPNA4, RPS9, ATP5MF, UBB, RPL13, PRDX6, HNRNPA2B1, HNRNPK, SRSF1, ARF4, SFN, STMN1, GNPNAT1, FEN1, RPL26, SNRPA, SRSF6, TUBB3, RPS19, GFUS, NASP, ACTB, RPL3, LDHA, VIM, FAU, ATP5F1C, BSG, RPS16, RCC1, BAG2, PA2G4, LMNA, SRM, BANF1, RPS13, TARDBP, FKBP2, YWHAG, TBCA, DDX39B, UCHL3, RPL28, SNRPD2, S100A11, PSMD2, DHCR24, TMEM263, WDR5, KRT86, CBX5, RPS28, CHP1, ANXA5, PDIA3, TUBB, UBA3, DDT, CALR, PEA15, HDAC2, KRT17, KRT7, GNAS, H4C1, MARCKSL1, HSPE1, TRA2B, NHP2, KRT8, PSMA4, EIF4A3, TPM4, RPS18, GDI2, KRT18, RPL35, HNRNPD
Column: MSB-18-e10798-s006.xlsx-Sig_Enr_Prot_NBvsTB-Unnamed_15
Caption: a large number of known cell cycle regulators, some of which are highlighted (Dataset **EV3**)  Dataset EV3  Click here for additional data file

Genes (198): SUMO2, VARS1, GLRX3, HSPA4, HNRNPL, RUVBL2, MTHFD1, GDI2, SH3GL1, SF3B3, PRPF19, RAN, RPLP0, SNRNP70, TPD52L2, RPL13A, FUBP1, SNRNP200, ACP1, PSMD13, LMNB1, CAND1, NUCLEOLIN, EIF3K, LRPPRC, DHX15, RPS6, PRMT1, API5, PDCD6IP, EIF3I, RPL18, GSTO1, RBMX, NMT1, PTBP1, EFTUD2, STIP1, HNRNPK, IARS1, ETF1, GART, FBL, STRAP, RANBP1, SPTBN1, RTCB, RPL17, EIF5B, EEF1G, CDK1, YWHAE, EPRS1, PFDN1, CACYBP, RPLP2, RPL13, CLNS1A, ADSS2, RPS7, XRCC6, LDHA, NOP2, PLEC, FKBP4, EIF5, DDX5, SSB, DDX17, PARP1, DDB1, HNRNPD, HNRNPA1, ARF4, SERBP1, RBM8A, RPS18, RPS28, RANGAP1, PA2G4, HNRNPC, PSMC5, MAGOH, HNRNPU, TUBB, PRDX1, TARS1, RPL35A, RPL23A, PABPC1, TNPO1, IPO5, PSMD2, SF3B2, TRIP13, TUFM, CAPRIN1, RAD23B, CCT2, NASP, RPSA, RACK1, ST13, ILF2, YWHAG, RPL6, PITPNB, UBE2V2, TBCA, PFAS, ATIC, EIF4H, OLA1, RPS19, EIF2S3, EIF4A1, PABPC4, MAP4, YWHAB, PSMC2, AHNAK, SYNCRIP, RAB5C, RBM14, USP14, UBA1, THRAP3, AHCY, ARHGDIA, CCT8, RPL22, EIF2S2, TFG, EEF2, HNRNPM, CCT5, COPA, SPTAN1, SF3A1, CSTB, HSP90AB1, RPL7A, KIF5B, CLIC1, PRDX6, DDX3X, ILF3, DARS1, VAPA, SNRPA1, PRKDC, HSPH1, CCT6A, VCL, RPL29, SRSF9, RPL7, COPG1, ENO1, NARS1, SND1, CLTC, LARP1, RPS14, CCT7, PAICS, YARS1, NUDC, CCT3, SRSF1, RPL27A, HSPA8, HSP90AA1, DHX9, HADHB, LDHB, CSE1L, USP5, IPO7, KHSRP, TCP1, EIF2S1, RPL11, DYNC1H1, ATP1A1, PSMD5, RPS11, EEF1A1, PSMD3, TMPO, FAU, LMNA, MATR3, LARS1, DDX1, YWHAZ, HARS1, RARS1
Column: MSB-18-e10798-s004.xlsx-CoreProteome-PG_Genes
Caption: least 70% of the more than 430 single cells, including the drug perturbations (Dataset **EV4**)  Dataset EV4  Click here for additional data file

Genes (59): TGM2, SUMO2, NASP, HMGN2, PODXL, STMN1, TARBP2, ZNF326, TMF1, PGRMC1, RBM4B, ZYX, COASY, CPA4, ARL6IP1, CDKN2AIP, GDA, BAG3, CHLSN, KRT18, H1-4, ECD, HNRNPDL, LMO7, TRIP6, SEC61B, KRT2, EFHD2, CD44, CTSC, SCAF8, CLIC3, OGT, YLPM1, ITGA6, SPTAN1, ALPP, MPRIP, MARCKS, DBN1, KRT1, TRIM28, SPATS2L, EIF4A2, SDF4, HNRNPA1, B2M, DBNL, BCL9L, SH3BGRL3, TRAFD1, RBM3, CHCHD3, FTH1, PRKCI, MVP, BAIAP2, TARDBP, DAG1
Column: MSB-18-e10798-s001.xlsx-Tami_Geiger-G1
Caption: and investigated how likely cells from different cell cycle stages could be distinguished (Dataset **EV2**)  Dataset EV2  Click here for additional data file

Genes (59): RCC2, PRP4K, SRSF3, TK1, CKAP5, SMARCA4, AURKB, TOP2A, CCNB2, KIFC1, CENPF, HMGB1, NOP2, RBM19, GNL1, TACC3, BRD3, SRSF7, NOL10, ARF3, GMNN, CCNA2, TTF2, CKAP2, BAZ1B, PDS5B, DHX29, ESPL1, DCAF1, MT-CO2, CDC20, HMMR, MADD, MDN1, TOP2B, KIF11, SLC25A3, ANKZF1, SACK1D, MRTO4, DEK, KRI1, AURKA, KIF14, TPX2, ANP32B, CCNB1, SLC25A4, ANLN, ABCD3, SBNO1, BUB1B, KIF22, EIF2B5, PLK1, RRM2, C3, TXNIP, CPM
Column: MSB-18-e10798-s001.xlsx-Tami_Geiger-Unnamed_2
Caption: and investigated how likely cells from different cell cycle stages could be distinguished (Dataset **EV2**)  Dataset EV2  Click here for additional data file

Genes (60): RSF1, PTPRF, CCNA2, BCAP31, TUBGCP3, CLSPN, UTP20, NDUFS2, CANX, UNG, SRPRB, SLC25A3, SLC38A5, NOLC1, UBE4A, NDUFAF3, SLC44A2, GADD45GIP1, CKB, PCLAF, LPCAT1, SKP2, HTRA1, WEE1, HMMR, TMX1, KIF22, LETM1, CPT1A, ATP1B3, ABCD3, LMAN1, KIFC1, QSOX2, MDN1, GMNN, MT-CO2, COQ8A, SLC16A1, CYC1, TECR, TM9SF3, TPX2, CCNB2, NAGLU, CENPF, FAM111B, EPHX1, ATP2A2, NCEH1, RRM2, AFG3L2, TK1, POR, CYB5R3, ANP32B, YME1L1, MFN2, MRPL39, LAMP1
Column: MSB-18-e10798-s001.xlsx-Tami_Geiger-S
Caption: and investigated how likely cells from different cell cycle stages could be distinguished (Dataset **EV2**)  Dataset EV2  Click here for additional data file

Genes (60): NCAPD2, SH3KBP1, SH3GLB2, AKR1A1, EIF4A2, NUSAP1, CAPG, GDA, DNTTIP2, UBE2C, AKR1B1, PSME1, NACA, ANXA5, TSR1, YWHAH, RPL17, HINT1, LGALS3, FNBP1, MAP1LC3B, TRIM16, GALM, TMSB10, ANP32A, ACTA2, UTP18, PKM, NAGK, AKAP13, GNL1, TRIO, MDH1, MVP, S100P, LUC7L, TOP2A, LXN, RIOK1, STAT5B, COPZ1, LUC7L2, CAVIN1, RABGAP1, TOP2B, PCMT1, RPS15, FTH1, CLIC3, EIF3D, ZNF622, STMN1, ENO3, KIF21A, NQO1, VCL, EIF5B, S100A4, ADI1, TMSB4X
Column: MSB-18-e10798-s001.xlsx-Tami_Geiger-Unnamed_7
Caption: and investigated how likely cells from different cell cycle stages could be distinguished (Dataset **EV2**)  Dataset EV2  Click here for additional data file

Genes (60): SACK1D, NDRG1, GNL1, EIF3D, NCAPD2, DKC1, MAP1LC3B, NCDN, CKAP5, SREK1, TRIO, PCMT1, CCNB1, PRP4K, PPP2R5D, RIOK1, AARS1, HMGB1, GTPBP1, KPNA2, NUSAP1, RPS15, RBM19, TMSB10, S100P, UBE2C, AURKA, SELENBP1, TTK, DLGAP5, FASN, ZNF622, DNTTIP2, ANKZF1, MOV10, PLK1, TOP2B, GSDME, S100A4, CDC20, KRI1, ENO3, AKR1A1, BUB1B, KIF20A, RCC2, LUC7L2, CDCA8, BAZ1B, TRIM16, ANP32A, AKAP13, EIF5B, NOL10, PPP6R1, HINT1, KIF21A, TOP2A, ASS1, DDX27
Column: MSB-18-e10798-s001.xlsx-Tami_Geiger-G2M
Caption: and investigated how likely cells from different cell cycle stages could be distinguished (Dataset **EV2**)  Dataset EV2  Click here for additional data file

Genes (59): HDAC2, UNG, MARCKS, CKAP4, COX5A, RBM3, UTP20, CHAF1B, CANX, SLC44A2, YME1L1, HCCS, HNRNPDL, CTSC, NDUFB5, BCAP31, PLRG1, PAXBP1, NHP2, OAT, ZNF326, TIMM23, OPA1, MTDH, NOLC1, GLA, KHDRBS1, POFUT1, GADD45GIP1, HTRA1, DAG1, FUCA2, SRPRB, PGRMC1, SLC16A1, PTPN1, KRT1, KRT2, TARDBP, RPA2, BASP1, RAB14, SDF4, AFG3L2, RBM4B, NEO1, POR, SSBP1, GLS, TUBGCP3, PTPRF, ATP2A2, NDUFB11, MPRIP, PRSS21, HNRNPA1, NAGLU, DBN1, PTBP1
Column: MSB-18-e10798-s001.xlsx-Tami_Geiger-Unnamed_12
Caption: and investigated how likely cells from different cell cycle stages could be distinguished (Dataset **EV2**)  Dataset EV2  Click here for additional data file

Paper: PMC8884154
